Paper: PMC4824105
Source: Rummagene, which extracts columns of genes from supplementary tables. Genes are given as human symbols even where the study used another organism, and not in the table's order.

Column: supp_gkw032_nar-03384-n-2015-File010.xlsx-Table_S2-Unnamed_1
Caption: SUPPLEMENTARY DATA
Genes (1383): A2ML1, ABCB8, ABCC3, ABHD2, ABRAXAS1, ACAD8, ACADL, ACCS, ACER1, ACOT11, ACOT8, ACP3, ACRBP, ACSS1, ACTA1, ACTA2, ACTB, ACTC1, ACTG1, ACTG2, ACTN2, ACTN4, ACVR2B, ADAM12, ADAMTS13, ADAP2, ADAR, ADGRL3, ADH4, ADIG, ADSL, AEN, AFG2B, AGBL2, AGER, AGFG2, AGPAT1, AGTPBP1, AGXT, AHNAK, AHSG, AIF1L, AKAP8L, ALAD, ALAS2, ALB, ALDH1L1, ALDH9A1, ALDOA, ALDOB, ALOX12, AMBP, AMT, AMY1A, AMY1B, AMY2A, AMY2B, ANAPC15, ANG, ANKRD1, ANKRD13D, ANO7, ANPEP, ANXA1, ANXA11, ANXA6, AP1M2, AP5S1, APH1A, APLP2, APOA1, APOA4, APOC3, APOD, APOE, APOH, AQP10, AQP3, AQP5, ARAP3, ARF3, ARHGAP11A, ARHGAP23, ARHGAP44, ARHGDIB, ARHGEF5, ARID1B, ARID2, ARID3C, ARID4B, ARMC6, ARMC9, ARSI, ART4, ASAH1, ASCC1, ASNSD1, ASS1, ATF4, ATF5, ATN1, ATP1A1, ATP2A3, ATP4B, ATP5F1B, ATP5F1C, ATP5MC3, ATP5MG, ATP6AP1, ATP6V1B2, ATXN7, AZGP1, AZIN1, AZU1, B2M, B3GNT5, BAG6, BAIAP2L2, BCAM, BCAP29, BCAP31, BCL2L11, BCL2L12, BCL2L2, BCL9L, BDH1, BEST1, BHLHE40, BICC1, BICD2, BLOC1S1, BLTP2, BLVRB, BMPR2, BORCS8, BPIFA2, BPTF, BRD2, BRD8, BRDT, BRK1, BSDC1, BSG, BTBD10, BTF3, BTG4, C10orf53, C1QA, C1QB, C1R, C1S, C2CD3, C3, C4orf36, C5orf46, C9orf72, C9orf78, CA6, CADM4, CALCOCO1, CALR, CALR3, CAMK2G, CANX, CAPNS1, CAPS, CARM1, CAVIN1, CBY1, CCDC107, CCDC15, CCDC152, CCDC159, CCDC169, CCDC169-SOHLH2, CCDC183, CCDC32, CCL21, CCL28, CCL5, CCM2L, CCN1, CCNY, CCSER2, CD151, CD34, CD4, CD55, CD68, CD74, CD81, CD93, CD99, CDC42EP1, CDH8, CDHR4, CDHR5, CDR2L, CEL, CELA2A, CELA2B, CELA3A, CELA3B, CEP43, CEP57, CEP63, CERS2, CFAP52, CFB, CFI, CHCHD10, CHCHD2, CHD4, CHGA, CHST11, CHST6, CHST9, CHUK, CIAO2B, CIART, CIRBP, CITED2, CKLF, CKM, CKMT2, CLCF1, CLDN3, CLIC4, CLIP1, CLMP, CLN6, CLPS, CLPSL2, CLTB, CLTC, CLTRN, CLU, CMTM8, CMYA5, CNOT1, CNPY2, CNRIP1, COA6, COL15A1, COL18A1, COL1A1, COL1A2, COL4A1, COL4A2, COL6A2, COL7A1, COL8A1, COMMD2, COMMD9, COPB1, COPB2, COQ8B, COQ9, CORO1A, COX6A2, COX8A, COXFA4L2, CPA1, CPA2, CPB1, CPSF6, CRACR2B, CREB3L3, CRELD1, CRIP2, CRISP3, CRK, CRNN, CRTAP, CRY1, CRYAB, CSF1, CSF2RA, CSF2RB, CSF3R, CSH1, CSH2, CSNK1D, CSNK2A2, CSRP1, CSRP3, CST1, CST2, CST3, CST4, CST5, CSTB, CTBS, CTDSP1, CTNNA1, CTNNB1, CTNNBIP1, CTNND1, CTRB1, CTRB2, CTRC, CTRL, CTSB, CTSC, CTSD, CTSZ, CTTN, CUBN, CXCR4, CYB5R1, CYP11A1, CYP26B1, CYP2A6, CYP2C8, CYP2E1, CYP4A11, DACH1, DAD1, DCAF4L1, DCTN1, DCTN2, DCTN5, DCXR, DDA1, DDOST, DDX39B, DDX3X, DDX5, DEF6, DEFA1, DEFA1B, DEFA3, DEFA5, DENND2C, DENR, DERL2, DES, DHCR24, DHCR7, DHRS1, DHRS13, DHX15, DLGAP4, DLX6, DMKN, DNAH14, DOT1L, DPM2, DPPA4, DRAXIN, DSC1, DSCC1, DSE, DSG2, DSP, DUOXA1, DUS4L, DUSP1, DUSP3, DYDC1, E2F1, E2F4, EBP, ECD, ECH1, ECI1, ECM1, ECSCR, EEF1A1, EEF1A2, EEF1AKMT2, EEF1D, EEF1G, EEF2, EFEMP2, EGR1, EHD3, EIF1, EIF3D, EIF3K, EIF4A1, EIF4B, EIF4E, EIF4E2, EIF4E3, EIF4G2, EIF4G3, EIF5B, ELFN1, ELOVL5, EMC10, EMP1, EMP2, ENO1, ENO3, ENTPD1, ENTPD4, ENTPD7, EP300, ERBB2, ERP29, ERP44, EVPL, EXD3, EXO5, F5, FABP1, FABP2, FABP3, FABP5, FAIM2, FAM117A, FAM162B, FAM168B, FAM170B, FAM221B, FAM53C, FAM89B, FARSA, FAXDC2, FBLIM1, FBLN1, FBXL19, FBXO44, FBXW11, FCN3, FDCSP, FGA, FGB, FGF14, FGG, FHL1, FHL2, FHL3, FITM1, FKBP15, FKBP1A, FKBP8, FLG2, FLNA, FLNB, FLNC, FN1, FOXA2, FOXP1, FOXP2, FSTL4, FTH1, FTL, FXN, FXYD6-FXYD2, FYCO1, G2E3, G3BP2, GAA, GABARAP, GAL3ST4, GALT, GANAB, GAPDH, GATM, GBP6, GCOM1, GCSH, GET1, GFAP, GFOD2, GJA9, GKAP1, GLIPR1L2, GLUL, GLYCTK, GMCL1, GNAQ, GNAS, GNB1, GNG10, GNS, GOLGA3, GOLT1A, GP2, GPC2, GPR108, GPR141, GPR162, GPRASP3, GPT2, GPX3, GPX7, GRN, GRPR, GSN, GSTP1, GTF3C2, GXYLT2, H1-0, H2AJ, H3-3A, H3-3B, HACD3, HACL1, HARS2, HAUS4, HBA1, HBA2, HBB, HBD, HCLS1, HDAC11, HDAC8, HDGF, HDLBP, HEPHL1, HERC3, HHLA1, HIC2, HID1, HIF1A, HIF1AN, HIF3A, HLA-A, HLA-B, HLA-C, HLA-DPA1, HLA-DPB1, HLA-DQA1, HLA-DRA, HLA-DRB1, HLA-DRB5, HLA-E, HLA-F, HMCN2, HMGA1, HMGB1, HMGN2, HNRNPA1, HNRNPA2B1, HNRNPA3, HNRNPF, HNRNPL, HNRNPU, HNRNPUL1, HOXD11, HP, HP1BP3, HPGD, HPR, HPS3, HRG, HSD11B2, HSF4, HSP90AA1, HSP90AB1, HSP90B1, HSPA1A, HSPA1B, HSPA4, HSPA4L, HSPA5, HSPA8, HSPB1, HSPB2, HSPB6, HSPB7, HSPE1, HTN1, HTN3, HYKK, ICA1L, IFI6, IFITM2, IFITM3, IGF2, IGF2R, IGFBP4, IGFBP5, IGL, IGLL5, IGSF5, IKZF4, IL17RC, IL1R2, IL2RG, IL32, IL34, IL40, ILRUN, IMP3, IMPACT, IMPDH2, INPP5D, INTS3, IQCF1, IRF2, IRF6, ITCH, ITGB4, ITIH4, ITSN1, IVD, IVNS1ABP, IWS1, JAK3, JCHAIN, JSRP1, JUND, JUP, KANSL1, KCNE2, KCNIP2, KDELR1, KHDRBS3, KIAA0753, KIAA1614, KIF1B, KIF1C, KIFC1, KLF16, KLF7, KLF8, KLHL23, KLHL26, KLK1, KRT1, KRT10, KRT13, KRT14, KRT15, KRT18, KRT19, KRT2, KRT4, KRT5, KRT6A, KRT6C, KRT7, KRT78, KRT8, KRT81, KSR1, KXD1, L1TD1, L3HYPDH, LAPTM4A, LARS2, LASP1, LCAT, LCN2, LDHB, LENG8, LHFPL3, LHFPL6, LHX6, LIN28A, LIN54, LIPF, LMAN2, LMNA, LMO1, LMO7, LPO, LRP10, LRP5, LRRC75A, LRRC8B, LRRCC1, LRRIQ1, LSM10, LSM3, LSP1, LTF, LTV1, LY6E, LYPD3, LYPLA1, LYZ, MAF, MAGOH, MAGT1, MAL, MALL, MAML1, MANBA, MANBAL, MAP3K11, MAP3K21, MAPK7, MAPKAPK5, MARCHF2, MATR3, MAU2, MB, MBD1, MBP, MCCC1, MDP1, MECP2, MED11, MED20, MED22, MED25, MED26, MED8, MEIOC, MET, METTL23, MFGE8, MGST1, MICALL1, MIGA1, MINK1, MIP, MLLT6, MLYCD, MMP2, MND1, MOB3B, MORF4L1, MPEG1, MPO, MRNIP, MRPL34, MRPL50, MRPS10, MRPS30, MSANTD3-TMEFF1, MT-ATP6, MT2A, MTAP, MTHFD2, MTSS2, MUC1, MUC5AC, MUC6, MUC7, MUSTN1, MX2, MYADM, MYBPC3, MYCBP, MYH11, MYH14, MYH6, MYH7, MYH9, MYL2, MYL3, MYL6, MYL7, MYL9, MYO10, MYO1F, MYZAP, MZB1, N4BP3, NAA40, NACA, NAP1L1, NBEAL2, NBL1, NCAPG2, NCKIPSD, NCOR2, NCSTN, NDRG1, NDRG2, NDUFA9, NDUFS5, NECAP1, NEDD8, NES, NFATC2IP, NFATC3, NFIX, NFYA, NHERF1, NIBAN3, NKG7, NKX2-1, NME1, NMU, NPC2, NPM1, NPPA, NPPB, NRIP3, NRL, NRP2, NSL1, NSUN4, NSUN6, NUCLEOLIN, NUDT19, NUPR2, NUTF2, NXN, OAS3, OAT, OAZ1, OBSL1, ODAM, OGDHL, OLR1, ORAI2, ORM1, ORM2, OSBPL9, OST4, OTUD6B, OXTR, P2RX1, P3H3, P4HB, PABPC1, PABPC3, PAGR1, PALM2AKAP2, PAPLN, PARL, PARVA, PAX3, PBXIP1, PCBP2, PCCB, PCGF3, PCK1, PCLAF, PCSK7, PDCD7, PDE4DIP, PDIA3, PDLIM2, PDLIM3, PDZK1IP1, PEAK1, PELI3, PEX26, PFAS, PFKFB4, PFKP, PGA3, PGA4, PGA5, PGAM1, PGAM2, PGAP1, PGC, PHGR1, PIAS2, PIGR, PIGV, PIGZ, PIM2, PIP, PIR, PKM, PKP1, PLA2G1B, PLAAT1, PLAUR, PLCG2, PLEKHA1, PLEKHA4, PLEKHG7, PLEKHO2, PLG, PLN, PLPP3, PNLIP, PNLIPRP1, PNLIPRP2, PNN, POC1B, PODN, POLA2, POLR2A, POU2AF1, PPCS, PPIA, PPIB, PPIL3, PPL, PPP1R1A, PPP1R1B, PPP1R21, PPP1R3C, PPP1R3E, PPP6R1, PPTC7, PRAF2, PRB1, PRB2, PRB3, PRB4, PRDM12, PRELID3B, PREX2, PRF1, PRG4, PRH1, PRH2, PRIM1, PRKAA1, PRM1, PRM2, PROM2, PRPF8, PRPSAP1, PRR11, PRR27, PRR4, PRSS1, PRSS3, PRTN3, PRX, PRXL2A, PSAP, PSCA, PSEN2, PSENEN, PSG8, PSMA4, PSMB10, PSMD12, PSME3, PSORS1C1, PSPH, PSTPIP2, PTGDS, PTGES3L, PTMA, PTMS, PTP4A1, PTPN18, PTPN22, PWP2, R3HDM2, RAB11FIP1, RAB1A, RAB1B, RAB36, RAB39A, RAB3B, RAB3IP, RAB7A, RAB9A, RACK1, RAD17, RAD18, RAD51AP1, RAD9A, RASSF4, RBBP4, RBBP5, RBFOX3, RBM3, RBM47, RBP4, RBPJL, RBPMS2, RCC1, RDH11, REG1A, RETREG1, RGS3, RGS5, RHBDD2, RHBDL2, RHCG, RHEX, RILPL2, RIOK3, RIPOR1, RIPPLY2, RNASE1, RNASE10, RNASE7, RNF123, RNF126, RNF151, RNF168, RNF185, RNF220, RNF31, RNF34, RNF4, RNH1, RPL10, RPL10A, RPL11, RPL12, RPL13, RPL13A, RPL14, RPL15, RPL18, RPL18A, RPL19, RPL22, RPL23, RPL26, RPL27, RPL27A, RPL28, RPL3, RPL31, RPL32, RPL34, RPL35, RPL36, RPL37, RPL37A, RPL38, RPL39, RPL39L, RPL4, RPL5, RPL7A, RPL8, RPLP0, RPLP1, RPLP2, RPS11, RPS12, RPS13, RPS14, RPS15A, RPS16, RPS17, RPS18, RPS19, RPS2, RPS21, RPS23, RPS24, RPS27, RPS27A, RPS3, RPS3A, RPS4X, RPS6, RPS8, RPS9, RRBP1, RRM2, RSAD2, RSPH6A, RSPO1, RTF2, RTN4, S100A1, S100A11, S100A12, S100A13, S100A14, S100A2, S100A8, S100A9, SALL2, SAMD13, SAP30BP, SAR1A, SARAF, SBNO2, SBSN, SCEL, SCGB3A2, SCNN1A, SCRN2, SCRN3, SDHA, SDHAF2, SEC61A1, SELENOH, SELENOK, SELENOP, SEMA3G, SEMA6A, SEPTIN4, SERINC2, SERPINA1, SERPINB3, SERPINC1, SERPING1, SERPINI2, SET, SF3A2, SFN, SFPQ, SFT2D2, SFTPA1, SFTPA2, SFTPB, SFTPC, SGMS1, SH3BP2, SH3GL3, SHANK3, SHCBP1L, SIDT2, SIK3, SIL1, SIRPB2, SIRT7, SLC10A3, SLC22A3, SLC25A16, SLC25A37, SLC25A4, SLC25A44, SLC25A6, SLC29A1, SLC2A11, SLC2A3, SLC31A1, SLC35A3, SLC35E1, SLC39A1, SLC49A3, SLC4A1, SLC50A1, SLC5A5, SLC66A2, SLC6A3, SLC71A1, SLC7A3, SLIRP, SLPI, SLTM, SMAGP, SMDT1, SMG1, SMG5, SMIM26, SMIM7, SMR3A, SMR3B, SMYD2, SNAP25, SNAPC3, SNRPB, SNRPF, SNRPN, SNURF, SNX30, SOD2, SOHLH2, SOSTDC1, SOX10, SPARC, SPARCL1, SPCS2, SPEM2, SPI1, SPINK1, SPINT2, SPMIP3, SPMIP6, SPMIP8, SPN, SPRED2, SPRR1A, SPRR1B, SPRR2A, SPRR3, SPSB4, SQSTM1, SRGAP2B, SRGN, SRP9, SRPRA, SRRM2, SRSF10, SRSF2, SS18L1, SSBP2, SSR1, SSR4, ST3GAL1, ST6GALNAC2, ST6GALNAC6, STAG3, STAMBPL1, STARD3, STAT1, STATH, STK38, STOM, STX12, STX16, STX7, STX8, STYXL1, SUMO2, SUMO3, SUPT20HL1, SUPT6H, SURF4, SYCN, SYNC, SYNE3, SYNJ2BP, SYNPO, SYNPO2L, SYNRG, SYS1, SYT8, SYTL4, TACC2, TAF6, TAGLN, TAMM41, TAP2, TBC1D14, TBCEL, TBL1XR1, TCAP, TCF25, TCIM, TEAD2, TEX264, TEX38, TF, TFCP2L1, TFG, TG, TGM3, THRA, TIMM23, TIMM23B, TIMP2, TIMP3, TINF2, TIRAP, TLCD4, TLE5, TLN1, TLN2, TMC5, TMC8, TMED3, TMED4, TMEFF1, TMEM102, TMEM107, TMEM139, TMEM190, TMEM219, TMEM225, TMEM233, TMEM45A, TMEM71, TMF1, TMSB10, TMSB4X, TMSB4Y, TMX2, TNFAIP3, TNFAIP8, TNNC1, TNNI3, TNNT2, TNPO1, TNS1, TNS4, TOMM20L, TOMM40, TOPORS, TP53I11, TP53RK, TPD52, TPD52L2, TPM1, TPM2, TPM3, TPM4, TPO, TPSAB1, TPT1, TRA2B, TRAPPC6A, TRAPPC8, TRIM2, TRIM29, TRIM47, TRIM52, TRIM58, TRIM59, TRIOBP, TRPC4AP, TRPM1, TSEN34, TSKU, TSLIG2, TTC12, TTLL5, TTR, TUBA1A, TUBA8, TUBB4A, TUBB6, TVP23C, TXNIP, TYSND1, UBA2, UBA52, UBALD2, UBB, UBC, UBD, UBE2D2, UBE2J2, UBE2Z, UBL5, UGT2B15, UIMC1, UMOD, UNC119B, UNKL, URB1, USP32, USP36, USP4, USP6, UVSSA, VAMP1, VAT1, VAX2, VDAC1, VIM, VKORC1, VPS26C, VPS45, WASF2, WBP1L, WDR5B, WDR77, WDR81, WFDC2, WIZ, WLS, XBP1, XIRP2, XPO7, XRN2, YBX1, YBX3, YOD1, YWHAE, YWHAZ, ZBTB1, ZBTB4, ZC3H3, ZER1, ZFP36, ZFP36L1, ZG16B, ZHX1, ZKSCAN1, ZMYM3, ZNF106, ZNF14, ZNF184, ZNF264, ZNF318, ZNF394, ZNF395, ZNF445, ZNF451, ZNF485, ZNF492, ZNF573, ZNF605, ZNF606, ZNF674, ZNF701, ZNF736, ZNF765, ZNF770, ZNF787, ZNRD2, ZW10, ZYX

Column: supp_gkw032_nar-03384-n-2015-File010.xlsx-Table_S2-Unnamed_5
Caption: SUPPLEMENTARY DATA
Genes (1447): A2M, AARSD1, ABHD12B, ABHD2, ABI2, ACAD9, ACADS, ACADVL, ACE2, ACER3, ACO2, ACR, ACSM2A, ACTA1, ACTA2, ACTB, ACTC1, ACTG1, ACTG2, ACTN1, ACTN2, ACTN4, ACTR2, ACTR3B, ACTR8, ADAMTSL3, ADAR, ADD1, ADGRG7, ADH1A, ADH1B, ADH4, ADIPOR1, AEBP1, AGTRAP, AHNAK, AHNAK2, AHSG, AIFM2, AK1, AKAP8, AKAP8L, AKIRIN1, ALB, ALDH16A1, ALDH3A2, ALDOA, ALDOB, ALS2CL, ALX1, ALYREF, AMH, AMY1A, AMY1B, AMY2A, AMY2B, AMZ2, ANAPC16, ANKAR, ANKDD1A, ANKK1, ANKLE2, ANKRD1, ANKRD13A, ANP32B, ANPEP, ANXA1, ANXA2, AOC2, AP1G2, AP2M1, APLP2, APMAP, APOA1, APOA2, APOB, APOBEC3A, APOC2, APOC3, APOC4, APOE, APPBP2, AQP3, AQP4, ARAP1, ARF3, ARHGAP40, ARL17A, ARL17B, ARL6IP1, ARL6IP5, ARLN, ARMS2, ARRDC4, ASCC1, ASCC2, ASIC3, ASPM, ASS1, ATAD2, ATG13, ATG16L1, ATN1, ATP13A4, ATP1A1, ATP4A, ATP5F1A, ATP5F1B, ATP5F1E, ATP5MC2, ATP5ME, ATP5MF, ATP5PD, ATP6V0B, ATP6V0C, ATP6V1B1, ATP6V1F, ATP8B2, AURKC, AVIL, AZGP1, AZU1, B2M, B3GNT7, BAAT, BAG2, BAG6, BARX2, BATF3, BCAP29, BCAS2, BCDIN3D, BGN, BHLHE40, BHLHE41, BIRC2, BLVRB, BMPR2, BNIPL, BPIFA2, BPIFB1, BRI3, BSG, BTBD2, BTG2, BTN3A3, C11orf52, C16orf46, C19orf18, C1QA, C1QTNF12, C1R, C1S, C1orf116, C1orf74, C2CD4D, C2orf66, C3, C3orf62, C4B, C4BPA, C6orf58, C8orf58, C8orf76, CA5B, CA6, CACFD1, CADM4, CALCOCO1, CALD1, CALHM6, CALM1, CALML3, CALML4, CALR, CAMK2A, CAMKK1, CAMP, CANX, CAP1, CAPN15, CAPNS1, CAPZB, CASP2, CATSPERD, CAVIN1, CAVIN4, CBX3, CC2D2B, CCDC30, CCDC62, CCDC69, CCDC82, CCDC88C, CCL14, CCL19, CCL21, CCL28, CCL5, CCN1, CCNG2, CCNK, CCNL1, CCP110, CCR4, CCR6, CD163, CD55, CD63, CD68, CD74, CD79A, CD82, CD9, CDC37, CDC40, CDC42EP2, CDCA5, CDH1, CDH11, CDH17, CDKN1A, CDKN2D, CDRT4, CDT1, CDV3, CEACAM20, CEACAM5, CEL, CELA2A, CELA2B, CELA3A, CELA3B, CELSR3, CFAP20, CFAP53, CFH, CFHR1, CFL1, CHAF1A, CHCHD2, CHD1, CHERP, CHFR, CHGB, CHMP4A, CHPF, CHPF2, CHRNA5, CHST7, CIRBP, CISD3, CITED1, CITED2, CKB, CKM, CLDN3, CLEC4A, CLK1, CLPS, CLPSL1, CLSTN1, CLSTN3, CLU, CMSS1, CMTM1, CMTM7, CNFN, CNN1, CNN2, COBL, COL17A1, COL1A1, COL3A1, COL4A2, COL6A1, COL6A3, COLGALT1, COLQ, COMMD10, COMMD2, COMMD9, COQ8A, CORO1A, COX16, COX4I1, COX6A1, COX7A2L, COX8A, COXFA4L3, CPA1, CPA2, CPB1, CPE, CRACR2B, CRELD1, CREM, CRISP3, CRNN, CRPPA, CRTC2, CRYAB, CS, CSDE1, CSH1, CSH2, CSNK1G1, CSRP1, CSRP3, CST1, CST2, CST3, CST4, CST5, CSTB, CTBP2, CTCF, CTDP1, CTNNA1, CTNND1, CTRB1, CTRB2, CTRC, CTRL, CTSB, CTSD, CTSG, CTSS, CTSZ, CUL5, CUTC, CUZD1, CXCR4, CXXC5, CXorf65, CYB5R1, CYB5R4, CYGB, CYP11B1, CYP1A2, CYP2E1, CYP4A11, CYTH1, CZIB, DAZAP2, DBF4B, DBNDD2, DCAF7, DCN, DCPS, DCTN3, DCUN1D1, DDA1, DDX39B, DDX5, DDX56, DEFA1, DEFA1B, DEFA3, DEFA4, DES, DGUOK, DHFR, DHX15, DHX33, DHX9, DIRAS3, DKK3, DMBT1, DMKN, DMWD, DNA2, DNAAF11, DNAH1, DNAJC18, DNAJC4, DNAJC5, DNAJC5B, DNASE2B, DOCK1, DOT1L, DPP3, DPPA2, DSC3, DSCAML1, DSG3, DSP, DTD1, DUOX2, DUSP6, DYNLRB1, DYRK4, E2F5, ECE1, ECM1, EDARADD, EDC4, EDF1, EEF1A1, EEF1A2, EEF1D, EEF1G, EEF2, EFHD1, EGFL6, EGR1, EHBP1L1, EIF1, EIF2B4, EIF3A, EIF3E, EIF3I, EIF4E2, EIF4EBP1, EIF4G1, EIF4G2, EIF4G3, ELANE, ELAVL1, ELOA, ELOVL1, EMP1, ENAH, ENKD1, ENO1, ENTPD5, EOGT, EPAS1, EPG5, EPHB1, EPHX1, EPHX4, EPS15L1, EQTN, ERLIN1, ERP27, ETFA, ETFB, EWSR1, EXOC2, EXOG, EXT2, F11R, FAAH, FAM174C, FAM193A, FAM209A, FAM229A, FAM53B, FANCI, FAS, FASTK, FAU, FBLIM1, FBLN2, FDCSP, FDFT1, FEZ1, FGA, FGB, FGF11, FGG, FKBP11, FKBP3, FKBP5, FKBP8, FKBPL, FLAD1, FLG, FLNA, FLNC, FLOT2, FN1, FN3KRP, FNBP1, FOS, FOSB, FOSL2, FOXK2, FOXN3, FOXO1, FOXP1, FRY, FSCN1, FTH1, FTL, FURIN, FUS, FUT8, FXYD2, GABARAP, GABARAPL1, GABBR1, GADD45B, GAL3ST4, GALC, GALNT8, GAPDH, GATA3, GATAD2A, GATC, GATD3, GATM, GC, GCAT, GFOD1, GFOD2, GH2, GJA1, GJA9, GJB2, GJC3, GKN1, GKN2, GLB1L3, GLG1, GLIPR1, GLOD4, GLRX3, GLUL, GLYR1, GNA14, GNAI2, GNAS, GNB1, GNB3, GNG5, GOLGA4, GORASP2, GOT2, GP2, GPA33, GPATCH2L, GPR135, GPRIN1, GPX3, GRB7, GRID2, GRK3, GRN, GSN, GSTM1, GSTM2, GSTP1, GTF2I, GUCA1B, H3-3B, HAND2, HAPLN3, HBA1, HBA2, HBB, HCK, HDLBP, HELQ, HERPUD1, HFE, HINT2, HIPK4, HK1, HLA-A, HLA-B, HLA-C, HLA-DOA, HLA-DPB1, HLA-DRA, HLA-E, HM13, HMBS, HMGB1, HMGB2, HNRNPA1, HNRNPA3, HNRNPC, HNRNPD, HNRNPH1, HNRNPK, HNRNPM, HNRNPU, HOMEZ, HP, HP1BP3, HRC, HRG, HRH4, HSD11B1, HSD11B2, HSD17B14, HSD17B4, HSP90AA1, HSP90AB1, HSP90B1, HSPA1A, HSPA1B, HSPA5, HSPA8, HSPB6, HSPB7, HSPG2, HTN1, HTN3, ID4, IFI16, IFI35, IFI6, IFITM10, IFITM2, IFT43, IFT80, IGF2, IGFBP2, IGFBP5, IGLL5, IKZF1, IL10RA, IL11RA, IL13RA1, IL17RA, IL1RN, IL32, INS, INSL3, INTS3, IP6K1, IPPK, IQCF5, IQCN, IRAK1, IRF2BP2, IRX2, ISCU, ISG20, IST1, ITGAL, ITGB5, ITIH4, ITM2B, IVL, IVNS1ABP, JCHAIN, JMJD6, JPT1, JUN, JUNB, JUP, KANK2, KANSL1L, KATNAL1, KBTBD11, KCNIP3, KCNJ10, KCNK7, KDM3B, KIAA0586, KIAA1958, KIF1C, KIF22, KIF27, KISS1, KIZ, KLF10, KLF16, KLF2, KLHL24, KLK1, KLK2, KLK3, KLK7, KNG1, KPNA6, KRABD5, KRT1, KRT10, KRT13, KRT14, KRT15, KRT16, KRT17, KRT18, KRT2, KRT4, KRT5, KRT6A, KRT6B, KRT6C, KRT7, KRT8, KRT81, KRTDAP, L3MBTL2, LAMA4, LAMTOR1, LAMTOR5, LAPTM5, LASP1NB, LDHB, LENG8, LGALS3BP, LGALS9, LGALSL, LGMN, LHFPL6, LIMD1, LIMK2, LIPF, LMNA, LMO4, LMOD2, LOXL2, LPAR5, LPCAT2, LPO, LRP10, LRRC37A, LRRC37A2, LRRC37A3, LRRC59, LRRC69, LRRC8C, LRRFIP1, LSM12, LTF, LUM, LYPD3, LYPLA1, LYZ, LZTFL1, MACROH2A1, MAGEB17, MAGT1, MAL, MAML1, MAP3K11, MAP3K6, MAP3K8, MAP4, MAP6D1, MARVELD2, MAT1A, MAT2A, MAVS, MB, MC1R, MDP1, MEDAG, MEF2B, MEF2C, METRNL, METTL3, MFSD1, MFSD11, MGP, MGST1, MIEF1, MIER2, MIF, MIMS2, MINAR1, MINPP1, MIS18A, MIX23, MLIP, MLLT1, MMP2, MMP9, MND1, MOB3B, MOB4, MOCS2, MORF4L1, MPDU1, MPO, MPRIP, MPV17, MROH7, MRPL10, MRPL24, MRPL28, MRPL58, MRPS15, MRPS21, MRPS28, MRPS6, MRPS7, MSRA, MT2A, MTCH2, MTERF2, MTFR1L, MTMR10, MTMR2, MUC1, MUC2, MUC5AC, MUC5B, MUC6, MUC7, MUCL1, MVP, MX1, MXD3, MXRA7, MYADM, MYBPC3, MYCBP, MYCT1, MYH11, MYH6, MYH7, MYH9, MYL12A, MYL2, MYL3, MYL4, MYL6, MYL7, MYL9, MYLK, MYORG, MYOZ1, NACA, NADK, NAPRT, NAPSA, NAXD, NBPF10, NCBP2, NCOR2, NDRG1, NDRG2, NDRG4, NDST2, NDUFA2, NDUFA8, NDUFS7, NDUFV1, NEBL, NECAB3, NEDD8, NEDD8-MDP1, NEK7, NEXN, NFE2L1, NFE2L2, NFKBIA, NHLH1, NIBAN2, NKPD1, NME1-NME2, NME5, NME8, NOL3, NOL6, NONO, NOP2, NOTCH3, NPEPL1, NPM1, NPM2, NPPA, NPTN, NQO1, NR2F2, NR4A1, NRDC, NRG2, NSA2, NSFL1C, NSUN6, NUCB2, NUCKS1, NUCLEOLIN, NUDC, NUMA1, NUMBL, NUP214, OAS2, OAZ2, OC90, OFD1, OGA, OPRPN, OPTN, OR2A4, OR2A7, OR2T8, ORAI3, ORC1, ORM1, OSGIN1, OTUB1, OVGP1, OXTR, P3H3, P4HA1, P4HB, PA2G4, PABPC1, PABPC4, PADI1, PAIP2, PAM, PANX1, PANX2, PAQR6, PAX8, PCBP2, PCNP, PCP4, PCYT2, PDCD4, PDCL2, PDE8B, PDHB, PDIA6, PDLIM5, PEBP1, PELI1, PER2, PER3, PERP, PEX19, PFDN5, PFKFB3, PFN1, PGA3, PGA4, PGA5, PGAM1, PGC, PGD, PHC1, PHF1, PHF23, PHKB, PHKG1, PHLDA1, PI4KA, PIF1, PIGR, PIGT, PIM1, PIN1, PIP, PIP5KL1, PITPNC1, PITPNM3, PJA2, PKP1, PLA2G12A, PLA2G15, PLA2G1B, PLEC, PLEK, PLEKHG7, PLEKHO1, PLEKHS1, PLIN2, PLIN3, PLIN5, PLK1, PLPPR3, PLSCR1, PMF1, PMF1-BGLAP, PMVK, PNLIP, PNLIPRP1, PNLIPRP2, POLD4, POLG2, POLR1E, POLR2A, POLR2C, POLR2F, POR, POU2AF1, POU6F1, PPARD, PPIA, PPL, PPP1R15A, PPP1R36, PPP1R8, PPP3R1, PPP4R2, PPP5C, PPP6R1, PRAM1, PRB1, PRB2, PRB3, PRB4, PRCP, PRH1, PRH2, PRKAB1, PRKAG1, PRKAR1A, PRKCSH, PRM2, PRMT1, PRMT5, PROK1, PRORP, PRPF8, PRPSAP1, PRR27, PRR4, PRSS1, PRSS3, PRSS53, PRTN3, PRXL2C, PSAP, PSCA, PSIP1, PSMA2, PSMA4, PSMA6, PSMA7, PSMB10, PSME1, PSME3IP1, PSPH, PTGR1, PTMA, PTMS, PTOV1, PTP4A1, PTPN21, PTPRK, PUM2, PVRIG, PXT1, PXYLP1, PYCR1, QPRT, QRICH2, QRSL1, RAB11FIP1, RAB13, RAB38, RAB5A, RAB7A, RABGGTA, RABL6, RACK1, RAD23A, RAD50, RADIL, RALB, RANGRF, RASA4B, RBM3, RBM39, RBM8A, RBPJL, RBPMS, RBPMS2, RC3H1, RCC1, RDH5, REG1A, REG1B, REM2, RER1, REXO1, RFWD3, RGS5, RHCG, RHOA, RIC3, RIGI, RIOK3, RIOX2, RMND5B, RNASE1, RNASEK, RNF112, RNF135, RNF144A, RNF220, RPL10, RPL10A, RPL11, RPL13, RPL13A, RPL14, RPL15, RPL17-C18orf32, RPL18, RPL18A, RPL19, RPL23, RPL26, RPL27, RPL27A, RPL28, RPL29, RPL3, RPL30, RPL31, RPL32, RPL35, RPL35A, RPL36, RPL37, RPL37A, RPL4, RPL5, RPL7, RPL7A, RPL8, RPLP0, RPLP1, RPS11, RPS12, RPS14, RPS16, RPS17, RPS18, RPS2, RPS20, RPS23, RPS24, RPS25, RPS27A, RPS3, RPS4X, RPS4Y1, RPS6, RPS8, RPS9, RRAD, RRAGC, RRAS2, RRM2, RSBN1, RSKR, RSL24D1, RSU1, RWDD3, S100A11, S100A14, S100A3, S100A4, S100A8, S100A9, SAMHD1, SAT1, SAV1, SAXO4, SBNO1, SBSN, SCEL, SCFD1, SCG5, SCUBE3, SDCBP2, SEBOX, SEC31A, SEC62, SELENBP1, SELENOP, SEPHS1, SERBP1, SERF2, SERPINA1, SERPINB1, SERPINB3, SERPINF2, SERPING1, SET, SF1, SF3A2, SF3A3, SF3B1, SFN, SFTPA1, SFTPA2, SFTPB, SFTPC, SGO1, SGPL1, SGSM3, SH3BGR, SH3PXD2A, SHISA5, SHISAL2A, SKI, SKP1, SLAMF7, SLC10A6, SLC13A3, SLC16A8, SLC24A1, SLC25A11, SLC25A3, SLC25A42, SLC25A6, SLC26A4, SLC26A7, SLC27A3, SLC29A1, SLC2A3, SLC30A9, SLC31A2, SLC35B1, SLC35E1, SLC37A2, SLC6A16, SLC71A1, SLC7A5, SMCO3, SMG8, SMIM11, SMR3A, SMR3B, SND1, SNRNP27, SNRPD2, SNRPN, SNUPN, SOHLH2, SON, SORBS2, SP1, SPARC, SPATA45, SPCS3, SPDEF, SPINK1, SPINK5, SPINT1, SPMAP1, SPNS1, SPOCK2, SPP1, SPRR1A, SPRR1B, SPRR2A, SPRR3, SPTBN1, SQSTM1, SRC, SREBF2, SRGAP2, SRGAP2C, SRGN, SRRM2, SRSF5, SSB, SSBP3, SSR4, SSUH2, ST8SIA5, STAC3, STAG3, STARD3, STATH, STK40, STON1, STX16, SUN1, SUPT3H, SURF1, SURF4, SURF6, SYCE2, SYCN, SYNDIG1L, SYNE3, SYNGR2, SYNPO, SYNPO2, SYNPO2L, SYS1, TACC2, TAF10, TAF2, TAGLN, TALDO1, TAOK2, TAPBP, TAX1BP3, TBC1D24, TBC1D25, TBC1D8, TBL3, TBX19, TCAP, TCEA1, TECPR1, TECTA, TERT, TES, TEX11, TF, TFE3, TFF1, TG, TGIF2, TGIF2-RAB5IF, TGOLN2, THADA, THAP4, THAP5, TIMELESS, TIMM17A, TIMP2, TIPARP, TJP2, TKT, TLCD2, TLCD3A, TLE5, TM9SF3, TMBIM6, TMC6, TMEM102, TMEM120A, TMEM131L, TMEM170A, TMEM176B, TMEM185A, TMEM200A, TMEM219, TMEM259, TMEM31, TMEM59, TMEM86B, TMEM9B, TMPRSS11E, TMPRSS5, TMSB4X, TNFRSF14, TNFRSF1A, TNFSF14, TNIP1, TNK2, TNNC1, TNNC2, TNNI2, TNNI3, TNNT1, TNNT2, TNNT3, TNP1, TOMM22, TOMM34, TP53INP2, TPM1, TPM2, TPM3, TPT1, TPTE2, TRAM2, TRAPPC14, TRIM27, TRIM29, TRIM8, TSPAN3, TSPAN6, TSSC4, TTC3, TTC33, TTR, TTYH2, TUBA1A, TUBB4B, TXNIP, TYSND1, U2AF1, UBA1, UBA52, UBAP1L, UBAP2, UBB, UBC, UBD, UBE2D2, UBE2D3, UBE2G2, UBE2I, UBE2R2, UBL4A, UBXN7, UCN2, UCP2, UCP3, UGCG, ULK4, UPF3B, UQCRH, USB1, USP30, USP43, USP49, USP9Y, VAMP2, VASP, VAT1, VEGFD, VGLL4, VHL, VIM, VKORC1L1, VMAC, VPREB3, VPS29, VPS33A, VSTM4, VTI1B, WBP11, WDR6, WIPF2, WIZ, WTIP, WWC1, WWTR1, XAF1, XRCC5, XRN2, YWHAE, YWHAQ, ZC2HC1B, ZCCHC9, ZDHHC12, ZDHHC18, ZFP36, ZFP36L2, ZG16B, ZKSCAN1, ZMAT2, ZNF16, ZNF185, ZNF207, ZNF22, ZNF428, ZNF607, ZNF622, ZNF646, ZNF655, ZNF684, ZUP1, ZYX

Column: supp_gkw032_nar-03384-n-2015-File010.xlsx-Table_S3-Unnamed_1
Caption: SUPPLEMENTARY DATA
Genes (189): A2ML1, ABRAXAS1, ACAD8, ACADL, ACCS, ACOT11, ACSS1, ACTB, ADAP2, ADSL, AKAP8L, ALOX12, ANKRD1, AP5S1, ARID3C, ART4, AZGP1, BORCS8, BRD2, C5orf46, CCDC32, CD74, CDR2L, CFI, CHCHD2, CHD4, CIRBP, CKMT2, CLMP, COL7A1, COQ8B, CRYAB, CTBS, CTNNBIP1, CTSC, DEF6, DENND2C, DHRS1, DMKN, DNAH14, DPM2, DRAXIN, DUS4L, EEF1AKMT2, EEF1D, EIF3K, FABP2, FAM117A, FAM162B, FARSA, FKBP1A, FLNC, FTH1, GABARAP, GALT, GET1, GKAP1, GLYCTK, GOLT1A, GTF3C2, HACL1, HARS2, HAUS4, HEPHL1, HERC3, HLA-A, HLA-B, HSP90AA1, HSPB1, HSPB2, HSPE1, ICA1L, IGSF5, IL2RG, IL34, INTS3, IRF6, ITCH, JAK3, KANSL1, KIAA0753, KSR1, LASP1, LMAN2, LRP10, LRRC8B, LSM10, LSP1, LYZ, MANBA, MAPK7, MBD1, MDP1, MED20, MED22, MED8, METTL23, MFGE8, MICALL1, MLYCD, MRNIP, MRPL34, MRPS10, MRPS30, MSANTD3-TMEFF1, NFATC2IP, NFYA, NIBAN3, NKX2-1, NPM1, NSUN4, NXN, OTUD6B, PAGR1, PARL, PBXIP1, PIGV, PLEKHO2, POLA2, PPCS, PPIL3, PPP1R21, PRIM1, PRKAA1, PRR11, PSMA4, RASSF4, RBPMS2, RHBDL2, RPL11, RPL37A, RPL38, RRM2, RSPH6A, SCNN1A, SDHAF2, SELENOH, SFT2D2, SH3BP2, SHANK3, SIDT2, SIRPB2, SLC25A16, SLC25A44, SLC29A1, SLC35A3, SLC39A1, SLC49A3, SMG1, SMG5, SMIM26, SRGAP2B, SRP9, STARD3, STYXL1, SYNJ2BP, SYNPO2L, SYT8, TBCEL, TCF25, TIMM23, TIMM23B, TMC5, TMED4, TMEFF1, TMEM219, TMF1, TMSB4Y, TMX2, TOPORS, TP53RK, TPD52L2, TRIM2, TRIM52, TRIM58, TRIM59, TYSND1, UBA2, USP36, USP4, UVSSA, VAMP1, VPS45, ZHX1, ZNF445, ZNF485, ZNF605, ZNF606, ZNF765

Column: supp_gkw032_nar-03384-n-2015-File010.xlsx-Table_S3-Unnamed_5
Caption: SUPPLEMENTARY DATA
Genes (188): ABHD2, ACR, ACTA1, ACTN4, ADD1, AGTRAP, AIFM2, AKAP8, ANKDD1A, APMAP, ARL17A, ARL17B, ARL6IP1, ARLN, ATP5ME, ATP6V1F, BCAP29, BCAS2, BTN3A3, C11orf52, C19orf18, C1orf74, C3orf62, C8orf76, CALR, CAVIN4, CBX3, CCDC30, CCP110, CDC42EP2, CFAP53, CHFR, CHMP4A, CHRNA5, CHST7, CLK1, CLSTN1, COLGALT1, COLQ, COX16, CRTC2, CTNND1, CXorf65, CYTH1, DCTN3, DDA1, DDX56, DES, DMWD, DNA2, DNAH1, DNAJC5, DTD1, DYNLRB1, ELOA, ELOVL1, EOGT, EPHX1, EXT2, FAAH, FAM174C, FAM53B, FRY, GJA9, GJC3, GLB1L3, GLOD4, GNG5, GUCA1B, HAPLN3, HELQ, HNRNPM, HSP90AB1, HSPA8, IFT80, IGF2, IGFBP2, IGLL5, IL11RA, IL17RA, INSL3, KANSL1L, KIF27, KISS1, KRTDAP, LASP1NB, LGALS9, LRRC37A, LRRC37A2, LRRC69, LRRC8C, LYZ, MAP6D1, MAVS, MC1R, MEDAG, MEF2B, MFSD11, MND1, MOB4, MPV17, MROH7, MRPL58, MVP, MXD3, MYCBP, MYL2, MYOZ1, NACA, NAPRT, NAXD, NBPF10, NDUFV1, NOL6, NOP2, NSFL1C, NUCLEOLIN, NUMBL, OAZ2, OR2T8, OSGIN1, PANX1, PAQR6, PCP4, PHC1, PHF23, PHKG1, PIP5KL1, PITPNM3, PLEKHO1, PMF1, PMVK, POLR2F, PPARD, PRMT5, PSPH, RAB38, RABGGTA, RACK1, RADIL, REM2, RIGI, RNASEK, RNF112, RNF135, RRM2, SAXO4, SDCBP2, SGSM3, SH3BGR, SLC13A3, SLC27A3, SLC35B1, SLC71A1, SMCO3, SMG8, SPATA45, SPINK1, SPNS1, SRGAP2, SRGAP2C, STK40, STON1, SURF6, SYCE2, TAGLN, TAOK2, TBX19, TCAP, TECTA, TLCD2, TMEM120A, TNFRSF1A, TNNI2, TNNT3, TPM1, TTC33, TTYH2, UBE2D3, UCN2, USP49, USP9Y, WTIP, ZCCHC9, ZDHHC18, ZMAT2, ZNF22, ZUP1

Column: supp_gkw032_nar-03384-n-2015-File010.xlsx-Table_S8-Table_S8_Common_fusions_in_the_normal_tissues_cells_and_Mitelman_Database_of_Chromosome_Aberrations_and_Gene_Fusions_in_Cancer
Caption: SUPPLEMENTARY DATA
Genes (13): ACCS, AZGP1, COQ8B, CTSC, DUS4L, HARS2, HERC3, KANSL1, PBXIP1, PPCS, PRIM1, SCNN1A, SLC29A1

Column: supp_gkw032_nar-03384-n-2015-File010.xlsx-Table_S8-Unnamed_1
Caption: SUPPLEMENTARY DATA
Genes (12): ARL17B, BCAP29, CCDC30, EXT2, GJC3, HSP90AB1, NACA, NUMBL, PMVK, RAB38, TNFRSF1A, ZMAT2
